Paper: PMC12346396
Gene lists read by software from the paper's tables and supplementary files (Rummagene). Names were converted to human gene symbols, whatever the organism studied; row order is not kept.

Column: ijms-26-07115.nxml-Table_1-Gene
Genes (7): FGF21 FGFR1 FGFR3 FGFR4 GDF15 GFRAL KLB

Column: ijms-26-07115.nxml-Table_2-Gene
Genes (8): FGF21 FGFR1 FGFR3 FGFR4 GDF15 GFRAL KLB TBXT
